Paper: PMC7382733
Source: Rummagene, which extracts columns of genes from supplementary tables. Genes are given as human symbols even where the study used another organism, and not in the table's order.

Column: JDR2020-7867245.nxml--Target
Caption: network of EZP against MAFLD. The binding energy and grid box are shown in **Table 2**  Results of molecular docking between bioactive compounds and core targetsLigandMAPK8EGFRAKT1SRCESR1RELARAC1IGF1RPIK3R1
Genes (9): IGF1R, MAPK8, RELA, RAC1, SRC, AKT1, ESR1, PIK3R1, EGFR
